Source: Rummagene, which extracts columns of genes from supplementary tables. Genes are given as human symbols even where the study used another organism, and not in the table's order.

Genes (35): ABCA3, AGER, ANKRD29, AQP1, AQP4, CAV1, CD55, CEACAM6, CLDN18, CTSE, CTSH, EMP2, GPRC5A, GSN, HOPX, ICAM1, KRT7, KRT8, LAMP3, LMO7, LRRK2, MMP7, NAPSA, PGC, RNASE1, RTKN2, S100A10, SCEL, SCGB3A2, SFTPA1, SFTPA2, SFTPC, SFTPD, TM4SF1, VEGFA
Column: jciinsight-10-165837-s074.pdf-1-Gene

Genes (34): BPIFB1, CAPS, CIMIP1, CLU, CP, CYB5A, DDIT4, ELAPOR1, FAM216B, FTL, GLUL, HBA2, HBB, HBD, KRT15, KRT17, KRT5, LCN2, MGP, MMP7, MUC5B, PIGR, RNASE1, SCGB1A1, SCGB3A1, SCGB3A2, SLC25A37, SLPI, SNCA, SPMIP6, TMSB4X, TPPP3, VIM, WFDC2
Column: jciinsight-10-165837-s074.pdf-2-SCGB3A2

Genes (16): CAPS, CFAP157, CIMAP1B, CIMIP1, COL7A1, DDIT4, FAM216B, GLUL, MS4A8, RSPH1, SERPINF1, SPMIP6, TPPP3, TRIM29, TSPAN1, ZFP36L1
Column: jciinsight-10-165837-s074.pdf-3-S100A2

Genes (26): ACAA2, ACAD10, ACADL, ACADM, ACADS, ACADSB, ACADVL, ACAT1, ACOX1, ACOX2, ACSL1, ACSL3, ACSL4, ACSL5, ADH5, ALDH1B1, ALDH4A1, ALDH5A1, ALDH7A1, CPT1A, CPT2, EHHADH, GCDH, HADH, HADHA, HADHB
Column: jciinsight-10-165837-s074.pdf-4-Gene_Symbol

Genes (9): CAV1, MKI67, NAPSA, NKX2-1, PDPN, SFTPB, SFTPC, TOP2A, VEGFA
Column: jciinsight-10-165837-s074.pdf-5-Unnamed_0

Genes (7): ACAA2, ACADL, ACADM, ACADS, ACADVL, CPT1A, CPT2
Column: jciinsight-10-165837-s076.xlsx-Figure_1D-Unnamed_3

Paper: PMC11948574
